Paper: PMC8353616
Source: Rummagene, which extracts columns of genes from supplementary tables. Genes are given as human symbols even where the study used another organism, and not in the table's order.

Column: 13059_2021_2437_MOESM10_ESM.xlsx-a_markers_of_NKC_and_DC-a_gene_expression_of_markers_of_Natural_killer_cells_and_Dendritic_cells
Caption: or DCs was supported by their comparable patterns of marker gene expression (Additional file **10**)  Additional file 10: Table S9. Gene expression of cell markers in integrated six PBMC scRNA-seq datasets from 10x Genomics. a, gene expression of markers of natural killer cells and dendritic cells. b, gene expression of all collected markers of twelve classified and one unassigned cell types (Related Fig. 4 g and S9D)
Genes (11): HLA-DRA, CD74, GNLY, HLA-DRB1, LYZ, GZMA, CTSW, CST3, KLRF1, NKG7, CCL4

Column: 13059_2021_2437_MOESM10_ESM.xlsx-b_all_collected_markers-b_gene_expression_of_all_collected_markers
Genes (51): CD3G, ITGA2B, PPBP, CTSS, DERL3, FTL, LTB, LAMP5, IL32, HLA-DRA, PECAM1, CD8A, CD3D, CTSW, S100A8, CD3E, CD8B, GP9, CCL4, NKG7, COTL1, GZMA, DUSP2, CD68, CD74, MZB1, CCR7, S100A9, TMSB4X, MS4A1, LDHB, HLA-DRB1, ANXA1, LEF1, FCGR3A, CST3, SATB1, CLEC4C, CRIP1, CCL5, CD14, S100A4, JUNB, CD52, SELL, LYZ, LST1, CD79A, KLRF1, GNLY, ITGB1

Column: 13059_2021_2437_MOESM4_ESM.xlsx-PAS_information-Intron_PAS
Caption: of transcripts, similar to those of known and overlapped PASs (Additional file 1: Fig. S**4**)  Additional file 4: Table S3. List of experimentally validated PASs. a, list of primers for PCR validation. b, detailed identification of validated PASs for SCAPTURE, Sierra and scAPA. (Related Fig. 3d, S5H and S6D)
Genes (11): SLIRP, NADK, GRAPL, KDM4B, PSMB1, ANK3, ALG13, STAMBPL1, MTX1, DNAJB11, PPP2R5C
